Paper: PMC4956051
Source: Rummagene, which extracts columns of genes from supplementary tables. Genes are given as human symbols even where the study used another organism, and not in the table's order.

Column: pone.0159350.s002.docx-0-Gene
Caption: **S1 Table**  List of Taq-man primers for quantitative real time PCR (Applied Biosystems).(DOCX)  Click here for additional data file
Genes (8): LEP, CX3CL1, PGK1, CCL5, CCL2, CSF1, PPIA, CCL8
